Paper: PMC3430228
Gene lists read by software from the paper's tables and supplementary files (Rummagene). Names were converted to human gene symbols, whatever the organism studied; row order is not kept.

Column: ijms-13-08171.nxml--Locus
Caption: identified in the LC-MS/MS analyses have been shown to be involved with hearing impairment (**Table 1**)  Identification of hearing impairment related proteins in the mouse organ of Corti (OC) sampleDFNA20DFNA9STL2DFNA13 DFNB53 STL3STL1DFNA3B DFNB1DFNA17DFNA22 DFNB37DFNB22DFNA12DFNA4
Genes (8): COL2A1, ACTG1, COL11A1, COCH, MYH14, OTOA, MYH9, TECTA
